Source: Rummagene, which extracts columns of genes from supplementary tables. Genes are given as human symbols even where the study used another organism, and not in the table's order.

Genes (10): ATP5PF F10 F11 F12 F2 F3 F5 F7 F8 F9
Column: pharmaceutics-12-00749.nxml--F_N
Caption: Bio-SNEDDSs after dilution with aqueous media (1:100) at an ambient temperature are tabulated in **Table 3**  Appearance of various formulations and spontaneity upon aqueous dispersion. Additionally, composition of samples, concentration (%) of excipients in anhydrous formulation, droplet size, polydispersity index (PDI) and equilibrium solubility of various formulations of APG. ND denotes “not detected”F1F2F3F4F5F6F7F8F9F10F11F12F13F14

Paper: PMC7465069
